Paper: PMC13725404
Source: Rummagene, which extracts columns of genes from supplementary tables. Genes are given as human symbols even where the study used another organism, and not in the table's order.

Column: v1.xml-Table_2-Tissue
Genes (16): ATF6B C4B_2 CCZ1 CKMT2 GPR137C HLA-F NPIPB6 PDGFD PLEKHM1 RPP21 SCARB1 SCARF1 SCD SLC38A3 TRIM39 UBR7

Column: jnm-32-4-684-supple.pdf-7-Gene
Genes (19): ATF6B C4B_2 CBS CCZ1 CKMT2 CLEC4G GPR137C HLA-F KLHDC7A NPIPB6 PDGFD PLEKHM1 RPP21 SCARB1 SCARF1 SCD SLC38A3 TRIM39 UBR7
